Gene lists read by software from the paper's tables and supplementary files (Rummagene). Names were converted to human gene symbols, whatever the organism studied; row order is not kept.

Genes (35): ACVRL1, ASRGL1, ATP2C2, CCR7, CD79B, CMTM8, CRMP1, DHRS9, ENG, EPAS1, FCN3, FCRLA, GABARAPL1, HPCAL1, KLF13, KLHL6, KRT7, MAOA, NEDD9, OSBPL3, PAG1, PAPSS2, PECAM1, PKN1, PTPN12, QKI, RTN4, S100A8, SLC4A8, SMAD6, STOM, STX12, TACC1, TGFBR2, VIPR1
Column: 12931_2021_1675_MOESM6_ESM.xlsx-Results-Unnamed_0
Caption: showed which individual cell types differentially expressed the 127 emphysema related genes (Additional file **6**)  Additional file 6: Table S6. Genes from the 127 gene signature differentially expressed by cell type

Genes (137): AGER, AHNAK, ALDH2, ANXA11, APOL3, ATP6V0B, ATP6V0D2, BASP1, BFAR, BST2, C19orf33, CAPN2, CAPNS1, CAV1, CAVIN1, CBFB, CCL19, CCNC, CDO1, CELF2, CHI3L1, CHIT1, CLEC14A, CLEC3B, CLEC4A, CLEC5A, CMTM7, COL14A1, CRH, CRIP1, CXCR5, CYP1B1, DAPK2, DDAH2, DERL2, DHRS9, DNAJB9, DPH3, DPYSL2, DPYSL3, EEF1B2, EEPD1, EMP2, FARP1, FCGR2A, FCRLA, FGA, FGG, FKBP11, FOLR1, FTL, GABARAP, GALM, GDF15, GKN2, GMPPB, GNG11, GPBAR1, GRINA, GTF2IRD2, HIF1A, HP, HS3ST2, IFI27, ITM2A, KBTBD8, KCNAB1, KDELR2, KMO, KRT23, LIPA, LMTK1, LY96, MATN2, MCFD2, MGST1, MMD, MYL12A, N4BP1, NEK6, NNMT, OASL, OSM, P4HA2, PAPSS1, PDGFC, PLA2G7, RAMP2, RPL12, RPL22L1, RPL23A, RPL36, RPL37, RPL39, RPRML, RPS10, RPS19, RPS2, RRAGD, RRAS, S100A10, S100A12, S100A4, S100A6, S100A9, SAA1, SEC22B, SELENOM, SERTAD2, SH3PXD2B, SLC16A10, SLC35E4, SLITRK6, SMARCD3, SOAT1, SPCS3, SPIB, SPP1, SRM, SRPRB, SYT17, TFPI, TGFBR2, TGFBR3, TIMP1, TIMP4, TM4SF19, TMEM154, TMEM38B, TMSB4X, TNFSF13B, TNS3, TREM2, TTC39C, TTC7A, UBA7, XPC
Column: 12931_2021_1675_MOESM7_ESM.xlsx-Results-Unnamed_1
Caption: GSEA of the individual cell types with the differentially expressed genes between n = 1**7**  Additional file 7: Table S7. Genes from the sever COPD signature (LTRC) differentially expressed by cell type

Paper: PMC8022543 (part 3 of 3)
